Paper: PMC10688744
Gene lists read by software from the paper's tables and supplementary files (Rummagene). Names were converted to human gene symbols, whatever the organism studied; row order is not kept.

Column: pone.0294724.s001.xlsx-Supp_Table_1-Unnamed_1; pone.0294724.s001.xlsx-Supp_Table_6-Unnamed_2; pone.0294724.s001.xlsx-Supp_Table_17-Unnamed_1
Caption: in humans and 35 unique target TFs in mice (S1 and S2 Tables in **S1 Data**)  This is the supplemental table including S1–S25 Tables.(XLSX)  Click here for additional data file
Genes (15): SOX2 HOXA5 POU5F1 GATA6 MYC NFE2L2 STAT3 HNF1B ESR1 ERG BCL6 SOX4 TP53 ETS1 STAT1

Column: pone.0294724.s001.xlsx-Supp_Table_3-Unnamed_2
Caption: in humans and 35 unique target TFs in mice (S1 and S2 Tables in **S1 Data**)  This is the supplemental table including S1–S25 Tables.(XLSX)  Click here for additional data file
Genes (15): ERG STAT1 HNF1B GATA6 ESR1 NFE2L2 TP53 POU5F1 SOX2 TF SOX4 MYC BCL6 ETS1 STAT3

Column: pone.0294724.s001.xlsx-Supp_Table_8-Unnamed_2; pone.0294724.s001.xlsx-Supp_Table_10-Unnamed_2; pone.0294724.s001.xlsx-Supp_Table_12-Unnamed_2; pone.0294724.s001.xlsx-Supp_Table_14-Unnamed_2
Caption: in humans and 35 unique target TFs in mice (S1 and S2 Tables in **S1 Data**)  This is the supplemental table including S1–S25 Tables.(XLSX)  Click here for additional data file
Genes (16): ERG GATA6 BCL6 HNF1B NFE2L2 TP53 MYC POU5F1 ESR1 SOX2 STAT3 TF STAT1 HOXA5 SOX4 ETS1

Column: pone.0294724.s001.xlsx-Supp_Table_16-Supplemental_Table_16_EnsembleTFpredictor_ranking_of_the_predicted_TFs_for_the_human_STAT1_siRNA_knockdown_dataset_GSE56026
Caption: in humans and 35 unique target TFs in mice (S1 and S2 Tables in **S1 Data**)  This is the supplemental table including S1–S25 Tables.(XLSX)  Click here for additional data file
Genes (685): ZKSCAN2 OSR1 HOXD9 MECOM ZNF681 ZNF225 LHX4 KLF2 TBX6 ELF1 ZNF12 ZNF257 TEAD2 HOXA13 SP5 ZNF561 HOXB9 ZKSCAN3 FOXF2 POU3F3 SPIB SP140 HOXC9 TFAP2A ASCL2 NFKB2 MAFK SNAI1 ZNF248 ZNF17 HAND2 TBXT ZFP42 ONECUT1 ZNF197 PGR ZNF382 POU4F3 ZNF527 POU1F1 E2F1 ELF5 SREBF1 DLX2 ZNF519 ZNF787 NFIA CREB3L4 NFATC1 OVOL2 ZFP64 EMX2 FOXJ1 ZNF135 ZNF674 TEAD3 ZNF415 CEBPG ZNF71 LHX6 LMX1A RARB XBP1 ZNF667 BBX USF2 EGR1 TLX1 ERG KLF11 ZNF574 EPAS1 ZNF567 ISX ZNF133 BORCS8-MEF2B ZBTB3 ZFP14 VSX2 BCL11A HNF1B AR ZNF311 ZNF530 SKOR1 GATA4 SOX11 ESX1 RELB OTX2 PBX1 ZNF677 HOXC10 HOXA9 STAT4 ZBTB7A ZNF181 PAX9 TGIF2 ZFP28 FOXM1 SP8 FOXE1 BARX1 XPA GRHL2 SRF PTF1A MEF2B JUN LHX8 ZEB1 KLF14 MESP1 EGR4 ZNF22 FOXL2 HES5 ZBTB18 ZNF789 GSC HSF4 PROX1 ZNF716 KLF15 ARGFX PRDM1 IRF4 CUX2 CREB1 TCF7L2 ZNF486 FOXJ2 STAT5B IRF8 CPEB1 TBX2 FOXQ1 TFAP4 HNF1A ZNF891 PPARG ETV4 ZNF33B ZNF880 SMAD3 FOXO6 EN2 E2F5 HOXC13 TGIF2LX LBX2 NFATC2 MESP2 ZNF714 NFYB NRF1 ONECUT2 NFE2L1 HOXB13 GBX2 TCF4 HES7 ZNF384 POU2F1 ZNF45 ZNF354B ZNF770 ALX4 ELK4 ZNF483 ZNF169 FOSL2 CRX ZNF350 THRA GSC2 DLX3 NFIL3 ZBTB6 ARNT2 ZNF707 TBX18 ZNF417 RHOXF2 FOXO3 BHLHA15 ZBTB48 ZNF492 ZBTB17 BMAL1 ZNF425 HOXB8 USF1 NHLH1 ZNF32 PAX2 HINFP KLF10 IRX6 PHOX2B MAFA TP63 FOXA1 ZNF792 GBX1 ZNF441 ZNF84 ZNF682 ZNF18 IRF3 KLF6 TBX4 PRDM14 ZNF335 CDX1 ZNF619 ZNF331 MXI1 TEAD1 TBX1 NR2F1 FOSB ZNF429 IRX1 ZNF324 MYCN MAZ KLF9 EHF ZNF805 LYL1 FOXI1 CUX1 KMT2A ZNF793 BHLHE22 PRDM9 NR1H3 SHOX NANOG MYNN REL ZNF547 JUNB FOXP2 ZNF823 JDP2 CEBPE MYF5 ZNF563 ZNF613 TCF12 PRDM6 ZNF875 ZNF23 ZNF513 ZNF3 RBAK TAL1 FOXB2 ZNF30 HOXD3 TEAD4 PITX3 NFAT5 SP3 ZNF777 ZNF879 POU3F2 ZNF557 ZNF669 ZNF85 ATOH1 ZNF443 PRDM4 EOMES ATF7 STAT3 PATZ1 MEF2A ZNF341 ZNF766 HMG20A ZNF616 MNT ZNF649 PAX7 HOXA11 ZSCAN30 PAX3 MAFG ZNF468 NR3C1 ZNF740 POU5F1 ZIC4 OLIG3 MAX CENPB DUXA DPRX ZNF534 TBP CEBPA ZNF484 ZNF213 ASCL1 CDX4 NEUROG2 ATF2 PAX1 NEUROG1 BATF BSX FOS DMRT2 ZSCAN1 ZNF266 PRRX2 ZNF263 ZNF34 ARX PDX1 E2F6 PROP1 POU2F2 ALX1 OSR2 ZBTB12 ZNF487 FOXR2 HOXC11 FOXS1 ELF2 FOXB1 TFE3 ZNF101 KLF12 EGR3 PLAG1 JUND ARID5A ZNF554 ZNF212 ZNF267 CTCF ARID3B NFYA ZNF558 NKX2-1 IRF7 IRF1 ZNF283 LHX1 BHLHE41 ZBED1 ZNF444 HES1 THRB TCF3 ZNF98 STAT5A MEIS1 SCRT2 STAT1 MGA TCF7 SOX10 DLX5 ZNF774 ETS1 ZBTB33 NR2E1 HES6 KLF16 ZNF132 LEF1 ZFP57 CEBPD GLIS1 TLX2 FOXO1 VENTX FLI1 E2F4 ZNF680 HES2 MTF2 SOX6 ARID3A ZNF543 NFE2L2 ZFP69B ZSCAN5A FOXH1 ZNF846 FOXJ3 HEY2 ZNF432 ATF4 ZNF24 ZNF304 CREB3 ZNF136 MYOG KLF1 FIGLA ZSCAN29 ZNF594 ZNF549 BATF3 IRF9 ZIC2 SCRT1 ATF3 ZNF79 GATA6 ZNF281 ZNF44 UNCX FOXC2 ZNF611 SOX13 DLX4 NFIC ZNF398 HSF1 ZNF224 POU6F1 POU6F2 STAT6 ZFP1 ZNF816 NEUROD1 TGIF2LY SREBF2 ZNF33A GATA2 DMBX1 DMRTC2 ZNF75A ZNF786 PHOX2A MEF2C MSX2 ETV5 HOXC6 FOSL1 HEYL ZNF75D ZNF586 ZKSCAN5 ZNF260 HNF4A CREB5 HMG20B ZNF780A NFE2 E2F7 IRF2 ZNF354A ZNF284 OTX1 TFAP2E IRF5 ZBTB42 ZBTB2 MEF2D ZIC1 ZNF394 ZFX NFIX CLOCK ZNF566 ZNF548 LHX5 TBX5 ZNF524 ZNF143 SIX2 SNAI2 KLF3 SMAD4 SP7 ZNF711 CREBZF ZNF783 RXRB BARX2 RAX2 ZNF695 ZNF765 NRL ZNF19 E2F8 NKX2-5 PKNOX2 DUX4 ZNF860 ZNF615 ZNF189 TCF7L1 DRGX RBPJ ZNF28 ZNF222 YY1 NR2C2 ZNF585A OVOL1 GATA3 ZNF100 TP53 ZNF580 KLF17 GATA1 SOX2 BHLHE40 TAF1 SKOR2 ERF GLI2 RXRG LHX2 ZNF146 ZNF467 ZNF282 ZNF808 FOXA2 TERF2 ZNF662 ZNF205 MSC EBF1 ZNF614 PAX5 TFAP2C ZNF785 ESRRB ZNF480 ZNF479 ZNF596 KLF8 FOXC1 SP1 MYC MIXL1 ZNF37A MAF MAFB DLX1 SOX4 ZNF35 ZBTB14 NR4A2 ZNF2 ZNF383 ZSCAN22 CEBPB POU4F1 ATF6 ZNF41 ZNF684 HOXD13 MLXIP SPI1 ZNF571 FEZF1 ZNF704 KLF7 POU3F1 PITX2 TFEB ZNF175 SP4 ZNF454 MYOD1 RARA VDR DDIT3 KLF13 ZNF675 NFIB IKZF1 NFYC ELF3 ZNF10 OLIG2 STAT2 ZSCAN16 ZNF300 MITF RREB1 ZNF273 VSX1 ZNF93 ZNF180 ZBTB26 TP73 ESR1 ZNF597 ZNF573 NR4A1 CTCFL SIX1 ZNF354C RORA ZNF418 IRF6 SP9 ZNF713 KLF5 ZNF460 LHX9 PBX3 RUNX3 BACH2 TFAP2B FOXG1 RXRA TLX3 LHX3 ZNF317 PAX6 MYB ZNF182 SNAI3 RUNX1 NR1I3 HNF4G ZNF90 ZNF8 ZNF121 FOXL1 MEOX2 HOXC12 ZNF626 TBX21 NFKB1 HOXD10 ZIM2 PAX4 ZNF202 KLF4 NR6A1 HOXD11 HEY1 ZNF570 BCL6 RUNX2 RORC WT1 GLI3 SPIC ZNF235 SHOX2 ZNF768 CDX2 ZNF776 EGR2 RELA DNMT1 ZNF320 TGIF1 TBX3 ZNF529 ZIM3 DBX1 FOXP1 TCFL5 ZNF496 LMX1B ZNF587 PPARD TCF21 ZNF140 ETV6 NR2F2 ZNF74 GABPA REST ZNF287 NR1D2 FOXD2

Column: pone.0294724.s001.xlsx-Supp_Table_18-Unnamed_1
Caption: in humans and 35 unique target TFs in mice (S1 and S2 Tables in **S1 Data**)  This is the supplemental table including S1–S25 Tables.(XLSX)  Click here for additional data file
Genes (35): CREB1 IRF1 PPARA PBX1 EBF1 E2F1 SRF BCL6 GATA3 E2F4 NR1D1 MYC HOXB1 FOXO1 RUNX3 MECOM GATA1 PPARG MYCN CEBPA NKX2-5 NFE2L2 CEBPG FOS ZFX GATA4 HOXA10 PAX6 STAT3 SOX2 MYOD1 IRF4 YY1 AR HNF4A

Column: pone.0294724.s001.xlsx-Supp_Table_19-Supplemental_Table_19_EnsembleTFpredictor_ranking_of_the_predicted_TFs_for_the_human_MYC_knockdown_data_GSE22139
Caption: in humans and 35 unique target TFs in mice (S1 and S2 Tables in **S1 Data**)  This is the supplemental table including S1–S25 Tables.(XLSX)  Click here for additional data file
Genes (821): HOXA7 ZNF23 ZNF554 ZNF432 ETV4 FOXM1 E2F6 CREB5 PITX3 HES1 DUX4 BARHL1 DMRTA1 HOXD13 ZNF527 ZNF17 SOX2 ELF2 ZNF430 NHLH2 GLIS3 NPAS2 STAT4 RUNX1 TBX2 BHLHE41 ZNF19 HES5 ZNF264 EN1 BORCS8-MEF2B VENTX ATF2 MYBL1 RUNX2 NKX2-2 ZNF41 ESX1 ZNF222 ZNF283 FEZF1 MLX ETV3 FOXD2 ATOH1 PHF1 RFX1 LHX3 ZNF613 ZNF146 ZNF184 ONECUT3 PITX2 BHLHE22 FOXK1 ZNF529 PAX7 GRHL2 ZNF180 EMX1 E2F8 PBX4 TCF21 NEUROG1 STAT5A HOXC11 E2F7 NR6A1 LBX1 ZNF100 CEBPB ZNF71 ZBTB33 CEBPE STAT5B HES2 DPF1 ZIK1 SOX9 TBX21 TFEB ZNF114 MESP1 ZNF454 ZNF567 ZNF84 ZBTB42 ATF4 ZNF384 FOXC2 ZNF415 AR ZNF543 ZNF675 KLF8 EHF ZNF8 NKX3-1 ZNF248 BACH2 TBX10 ERG YY2 ETV1 GMEB2 FOXP1 HMG20A ISL1 PGR ZNF224 NFIX ZIC2 HOXD8 SOX5 LMX1A FLI1 POU3F2 FOSB FERD3L IRF8 SP140 HOXC13 ETV5 KLF17 HIC1 HOXD4 TCF3 SEBOX FOXD1 ZNF823 NFYC HOXC6 RELA ALX4 ZNF669 KLF14 BACH1 NR2F6 RORB HOXA1 LHX2 VAX2 ZNF674 TWIST2 HOXA11 ZNF93 HOXB9 ZNF394 CREB3L4 JUNB RXRA ARNT2 FOXS1 ZNF429 PPARG ZFP57 MAFK RHOXF2 DLX3 POU4F1 SOX4 LEF1 TFE3 ZNF354B HOXA10 NOBOX POU5F1B E2F4 STAT1 E2F2 MXI1 HOXD9 SIX2 FOXR2 NFIB ZNF335 ZBTB2 HMBOX1 ELK4 PDX1 ZNF580 GLIS2 MSC ZNF816 KLF9 NR1H2 ZNF596 MNX1 ZNF547 ARX XPA SPI1 ZNF680 HOXA6 TFCP2L1 FOXO6 ZNF513 FOXO1 SCRT2 TFAP2E HSF4 OTX2 MEIS1 CREB3 ZKSCAN2 ZNF44 ZNF570 ZBTB1 ZNF98 ZNF334 PRDM14 EBF1 POU4F2 SOX11 KLF4 ZNF311 ERF BARX1 BSX HNF4A ZNF329 ATF7 KLF2 NFATC1 TBX3 ZNF30 ZFP3 MAX EGR2 ETV6 ZBTB20 ZNF707 ZNF528 SKOR1 ZNF692 GCM2 GLI3 ZNF860 FEV ELF3 PROX1 ZNF75A ZNF449 NKX2-1 SOX15 ZNF496 ZFP14 ZNF33A LHX8 ZNF85 IRF4 IRF7 ZNF487 ZFP64 ZFP42 PTF1A PBX1 ZNF24 ZNF525 ZNF22 ZNF76 ZFP69B ZBTB7A ZNF143 ZNF202 ZFP69 GFI1B ZNF287 PKNOX2 ISX ZNF774 MTF1 NKX6-3 BCL11B DLX5 INSM1 ASCL2 ZNF682 IRX1 ZNF468 ZNF225 HEY1 ZBTB6 ZBTB7B ZNF549 HOXD11 FOXL2 XBP1 MGA HOMEZ ZNF711 MAF ZNF708 MAFF BMAL1 MEF2C YY1 NR2F1 LHX6 IRF1 NFIL3 ZNF281 GATA3 DLX2 NR2C2 ZFX ZSCAN30 ZNF566 KLF15 ZNF282 TFCP2 ZNF641 HMX3 ZNF805 MEF2A RORC NKX6-1 SP4 NR2E3 ZNF519 ETV7 EMX2 DMRT1 CREB3L1 ZNF443 KLF6 HBP1 TBX4 ZNF561 ZNF7 FOXG1 ZNF398 SOX3 HOXA5 SPIC HES6 HOXB4 ZKSCAN5 ZNF597 SP3 ZNF3 ZNF548 RAX2 POU3F3 POU5F1 ZNF213 ZNF263 ATF1 ONECUT1 EN2 ZNF662 SMAD3 EGR3 ZFP90 CREB3L2 ZNF501 STAT3 PLAGL1 ZNF681 ETS2 FIGLA PLAG1 TEAD1 STAT2 TCFL5 ZNF766 VDR MAZ TCF7L2 WT1 FOXO3 ZIC4 ZNF649 ZBTB3 REL NR2F2 LBX2 ZNF81 HOXA2 ZNF333 GLI2 ZNF140 OLIG2 ZNF132 ZNF730 GLIS1 IRF9 LHX5 ZNF2 PAX3 TFEC DBX1 ZNF441 SREBF1 ZNF540 TFDP1 ZNF492 JDP2 ALX3 REST ZNF701 ZNF383 ZFP28 RFX6 ZNF740 E2F5 NR1H3 ZNF211 BATF ZSCAN16 TCF7L1 ZNF610 GTF3A ZNF32 ZNF557 VSX2 LHX9 DBP PRDM9 ZNF614 RFX7 ZIC1 HIF1A MECP2 ZBTB18 HMX2 ZNF558 ZNF785 ELK3 PAX6 KLF13 TEAD3 SOX30 TBXT CPEB1 TFAP4 GATA1 SP2 ZNF534 BATF3 ZNF695 ZNF704 TLX2 SRF MLXIP VEZF1 HOXB2 JUN TBX18 HMG20B NRF1 TEAD2 TBX6 ZNF530 ZNF235 NR1I2 MEF2B DMRTC2 ZNF486 MESP2 FOXJ2 ETV2 DNMT1 FOXI1 HINFP EGR4 OLIG1 OTX1 ZNF574 CTCFL THRA UBP1 RFX4 NFATC4 OLIG3 ZNF35 IRF3 ZNF783 BCL6 TEF KLF11 ZNF790 MSGN1 CDC5L JUND ZNF136 IRF5 CDX2 PAX1 TFAP2A SP1 LHX1 ARNT MSANTD3 DMRT2 RFX5 MITF ZNF28 EPAS1 ARID5A ZNF423 TLX3 ZBTB7C NFE2L2 CBFB USF1 ZNF74 ZNF304 PAX9 HOXB13 PRRX1 FOXE1 ZNF484 MEF2D EGR1 ZNF879 POU3F1 NRL MTF2 IRX6 ZNF124 CEBPA DLX4 OSR2 PBX3 NR3C1 SP8 HNF1B ZNF157 ZNF37A ZNF467 ZNF585A NEUROD2 ZSCAN4 NFYA ALX1 TFAP2B MYOG ZNF300 FOXA2 CLOCK SMAD5 SREBF2 MYPOP ZNF875 ZNF182 MYCN ZNF90 ZNF260 PHOX2A ZNF615 MLXIPL RFX2 TEAD4 PRDM1 AHR ZBED1 ZNF480 IKZF3 BHLHE23 BHLHA15 DMBX1 GATA2 FOXJ1 SNAI3 ZNF257 FOXQ1 ZNF595 BARX2 PATZ1 MEOX2 ZBTB45 ZNF555 KLF12 ZNF79 ZNF317 ZNF846 POU2F2 ZNF768 GATA5 RREB1 TBX1 TFAP2C NR4A2 TAF1 NKX2-5 SNAI2 IRX3 KLF16 EOMES ZBTB48 TCF12 HEYL RARB MEIS3 ZNF792 IKZF1 MIXL1 DMRTA2 SPDEF TBP FOXO4 FOXB2 NKX6-2 PHOX2B ZNF594 ZEB1 ZNF69 MYOD1 ZNF10 ZNF135 ZNF460 HMGA2 RXRG HESX1 NANOG ZNF563 POU6F2 ZSCAN31 ZNF121 SP9 MSX1 HLF NFIC HOXB7 UNCX ZNF382 ZSCAN29 GRHL1 SP7 HOXA9 FOSL1 MYB ZNF483 FOXD3 ZNF267 HOXB5 IRF2 SNAI1 HOXC4 ZNF571 FOXA1 GSC ZBTB49 GBX2 BARHL2 ZNF45 NR5A2 MYNN MYC RBAK ZIM2 ZBTB26 PRDM6 THAP1 ATF6 TP53 HOXD3 ARID3B ELF5 ZNF181 RAX RELB CREB1 ZSCAN22 ELK1 ZNF444 ZNF324 FOXK2 E2F1 TP73 THAP11 CTCF ESR1 ZFP41 TCF4 POU2F1 VAX1 CEBPD ZNF273 POU2F3 NEUROG2 ZNF212 SOX13 TAL1 PRRX2 KLF1 RUNX3 MSX2 NEUROD1 SOHLH2 FOXL1 HSFY2 BCL11A TGIF2 POU4F3 ELF4 PROP1 SOX6 PAX5 TET1 NR1D2 MZF1 NFYB GMEB1 ATF3 ARGFX GLI4 RBPJ ELF1 MYF5 FOS SIX1 ZNF436 HOXC10 BBX CREM DLX1 ESRRA SP5 ZBTB12 ZIM3 ZNF141 ZNF18 LMX1B HNF1A HOXC12 ZNF770 NFE2 SOX17 ARID3A ZNF189 HEY2 GATA4 FOXP2 ZNF789 ZNF765 FOXB1 FOXF2 ZNF322 PAX2 GATA6 ZNF891 POU1F1 ZNF786 SPIB NR3C2 FOXC1 GBX1 ZBTB14 ZNF524 HOXA4 ZNF33B MNT SIX5 GCM1 ZBTB17 ZIC3 MBD2 HAND2 ZNF320 ETS1 ZNF354A ZNF677 CEBPG ZKSCAN1 ASCL1 SCRT1 ZNF12 KLF10 SOX12 ZNF175 KLF7 OSR1 GABPA SHOX BHLHE40 IRX4 ZNF34 TBX5 OVOL1 DMRT3 SHOX2 ZNF713 PLAGL2 KMT2A KLF5 NR4A1 ZSCAN1 ZNF716 ZNF354C TCF7 ZIC5 CREBZF FOSL2 HOXD12 MECOM NHLH1 USF2 ZNF619 ZNF616 KLF3 ZNF284 HOXD10 HOXC9 ZNF611 ZNF479 CENPB SMAD4 DMRTB1 ZNF776 ZNF197 HES7 PRDM11 NR2E1 HSF1 ZNF418 ZNF880 RARA ZNF780A ZNF341

Column: pone.0294724.s001.xlsx-Supp_Table_20-Supplemental_Table_20_EnsembleTFpredictor_ranking_of_the_predicted_TFs_for_the_human_Myc_induced_expression_GSE11791
Caption: in humans and 35 unique target TFs in mice (S1 and S2 Tables in **S1 Data**)  This is the supplemental table including S1–S25 Tables.(XLSX)  Click here for additional data file
Genes (741): GCM2 ZNF181 PAX6 ZNF331 TBP ZKSCAN2 FOXK2 ZNF124 HBP1 RORB ZNF324 GTF3A CTCF FIGLA SREBF2 ZBTB33 ATF2 ZNF419 NPAS2 TBX21 ETV2 ZNF282 KLF10 CREB3 ZNF501 TBX6 SIX2 ZNF354C TEAD2 ZNF69 ZNF425 ZNF44 LEF1 ZNF248 PTF1A SP2 HES5 HOXB8 RBAK KLF2 KLF5 NFYC ZNF175 GLI4 XBP1 KLF9 SOX4 ZBTB18 ZNF684 HOXB13 MYOG ZNF596 ZNF223 MEF2A MLXIPL ZNF35 PITX2 ZNF2 TBR1 MYPOP ZNF680 PPARG IRF2 ZNF184 YY1 EGR1 ZFP14 TP73 ZNF180 ZNF547 ZNF496 ETV5 E2F5 ZNF774 SP3 ZNF778 ZNF8 ZNF213 ZNF101 PAX5 SMAD3 BATF ZNF789 ZNF513 PAX9 ZNF343 PBX2 ATF3 ZNF16 ETV7 FOXJ2 BACH1 IRX3 TBXT ZNF444 ZNF182 ZNF418 ZNF76 ZNF37A DNMT1 ETV1 ZNF486 ZNF701 GMEB2 TFCP2L1 ZNF334 TFAP2E ZNF436 BPTF ZNF335 SP8 HOXD13 ZNF558 SCRT2 ATF4 ATF6B EOMES ZNF284 TBX4 RFX5 TP53 ZNF273 BHLHE41 ZNF202 PHF1 FEV ZNF740 PRDM1 TCF21 TBX2 DUX4 BHLHA15 PGR MBD2 ZNF417 MGA GLIS2 ZNF322 ETS2 NR2C2 ZNF33A ZNF383 CEBPG ZNF441 ZNF100 ZNF891 ZNF235 OSR2 ZNF564 ZNF90 POU4F3 ZNF570 OTX2 TFAP2B PRDM14 SP140 ZNF765 GATA4 FOXO4 THAP1 ARNT2 NR1D1 NR4A1 POU2F3 ZKSCAN5 ZNF571 ZNF554 FERD3L FOXP2 NEUROD2 HOMEZ GFI1B SRF BARX1 POU4F1 MECP2 NFYA MNT KLF16 TBX5 MLXIP ZNF792 HOXB7 ZNF287 HOXA9 SP7 GLIS3 MAF ZIM2 OVOL2 RFX2 ZNF17 KLF12 MYNN NR2F2 HOXC9 RUNX3 NR1D2 MYC SOHLH2 ZNF780A ZBTB3 ESR1 ZNF304 ZNF34 ZNF140 GSC IRF3 MAFK JUN MEF2B ETV3 TEAD4 GMEB1 BCL6 ZNF24 ZNF649 CBFB ZNF28 ELK4 FOXJ1 STAT2 CUX1 SCRT1 KLF8 ARID3B TLX1 CEBPA PAX3 TFDP1 ZNF548 ZNF611 ZNF529 ESRRB ZNF705G ZNF317 STAT5B NANOG SOX11 NHLH2 ZNF74 SPIC ZNF786 ZNF439 RUNX1 TCF3 ZNF341 MZF1 HES1 ZNF574 DMRTA2 KLF3 ZNF85 SPDEF ZNF398 ARID5A ZNF267 MEF2D USF1 ZBTB26 ZNF768 ZNF677 ZNF613 FOXE1 BACH2 HMG20B PRDM11 ZNF114 E2F6 GABPA ZNF135 IRF8 POU2F2 CTCFL EHF IRX1 IRF4 E2F7 ZFP41 KLF4 CPEB1 ZNF671 ZNF566 EMX1 RFX7 IKZF1 FOXO1 PBX3 UNCX TET1 IRF6 SNAI3 SP9 ZNF485 MITF ZNF880 ZSCAN22 TFAP2A HSF2 MAFG MESP1 REST SP4 JDP2 HNF4A ZNF805 RUNX2 RFX6 PHOX2A NKX6-1 FOXQ1 FOXL2 PRDM6 FOSB TAF1 ELF5 FOXO3 ZNF79 GLI2 TCF12 ELF2 ZNF283 ZNF75D TBX18 RXRA MAZ PLAG1 ZNF440 STAT5A NR6A1 ZNF71 NFE2L1 NR2F6 NFIC NFKB2 SMAD5 FOXM1 NHLH1 ZNF10 HEY1 SP1 ZNF879 ZBTB2 ZSCAN30 MIXL1 TBX3 NFKB1 SPIB MTF1 ZNF793 ZKSCAN1 SIX5 ESR2 EGR3 ZNF561 TFAP2C HNF4G TCFL5 ZNF222 E2F4 ZIC1 SMAD4 KLF14 ZNF790 DBX1 ZNF250 FOXB2 IRF5 EGR2 ZNF860 ZNF311 ZNF567 ZNF460 VSX2 SNAI2 FOXA2 EBF1 ZNF619 ZNF121 IRX6 RREB1 ZNF384 JUNB GATA2 JUND FOXL1 ZNF300 HNF1B CEBPB STAT4 ATF6 FOS GATA6 ZBTB42 OSR1 ZNF19 POU2F1 ZNF707 ELF4 GLIS1 ZNF749 ZNF821 ZNF81 ZNF785 RELB ZNF695 SOX10 ZNF823 ASCL1 BCL11A AHR IRF1 E2F2 ATOH1 BATF3 NR2E1 RARB POU3F1 ZNF585A ZNF783 ATF7 NEUROG2 NR3C2 ZNF621 CEBPD ZNF490 ZFP69B BHLHE40 CREB1 ZNF563 KLF15 ZNF716 ZSCAN4 TBX1 OLIG2 RORC ZBTB48 PITX3 ZNF534 HEYL HOXD3 MEOX2 POU3F2 HOXB9 ZNF93 FOXC2 KLF6 ZNF146 MEF2C ZNF770 FOXD2 CDX2 NR1H2 PHOX2B E2F3 NFIA ZNF467 OTX1 FOSL1 ZNF18 ZNF492 CREM ZNF274 ALX1 ZNF329 ZBTB7C PROX1 TCF7L2 ZNF443 ZNF586 ZNF263 RFX1 USF2 GATA3 ZNF846 THRA HES2 ZNF394 ETV6 ZNF787 ZNF442 ELF3 TFEB FOXB1 MYBL1 SIX1 ZNF133 ZNF594 ZNF681 NFE2L2 MAFA ZNF502 HOXA13 ZNF454 ZNF573 ZNF641 BARX2 NFE2 ZNF584 HOXA6 UBP1 ZNF157 HMBOX1 NR1H3 SP5 KLF17 ZNF320 ARNT SOX13 MSC ELF1 DUXA MXI1 ZBTB7B ETS1 ZNF713 IKZF3 NFYB FOXI1 NEUROD1 NKX2-1 ZNF385D PRDM9 ZNF225 E2F8 PROP1 CLOCK ZNF84 FOXA1 ZNF675 ZNF484 REL MYBL2 MAX ZNF281 ZFP57 ERG ZNF429 ASCL2 MYB FOXP3 MYF5 ZNF704 FOXS1 DMBX1 KLF11 ZNF552 FOXK1 VEZF1 ATF1 DMRT1 ZSCAN29 KLF7 LIN28B HINFP ZNF22 PDX1 GLI3 ZNF260 ELK1 POU1F1 ZFP3 DLX1 MTF2 ZNF736 ZNF776 CREB3L4 CREB3L1 HNF1A NKX3-1 PBX1 ZNF23 ZBTB6 RBPJ ZNF430 POU3F3 YBX3 DPF1 CREB3L2 HEY2 CDX4 ZNF626 ZNF224 ZNF580 ZNF132 NR1I2 ZSCAN20 ARID3A FOXD3 TFAP4 ZNF189 HES7 NR3C1 NFATC1 PAX2 GLI1 ZNF610 KLF13 MYCN ZNF75A NFIX GATA1 SPI1 NR2F1 ZNF875 HOXA11 ZNF382 ZNF487 HOXD9 THAP11 MAFF ZNF266 STAT3 TFEC FLI1 FOXP1 ZNF3 MESP2 HLF CENPB ZNF543 FOXC1 ZIC3 EGR4 ZBTB7A XPA ZNF449 ZNF432 FOXG1 TCF4 TGIF2 SREBF1 ZNF197 ERF PLAGL2 ZNF445 ZFP90 WT1 PKNOX1 ZNF30 YY2 ZEB1 RELA HES6 ZIC2 ZIC5 ZNF41 ZNF212 ZIC4 BORCS8-MEF2B NRL RHOXF2 KLF1 MYOD1 MYF6 ZNF557 ZNF527 LMX1B INSM1 ZNF530 ZNF12 ETV4 PPARD VDR PLAGL1 FEZF1 NRF1 PAX7 ZNF169 GCM1 ZNF143 ZSCAN1 SIX4 KMT2A RXRG RARA ZNF550 PAX1 TCF7L1 ZNF614 ZNF555 FOXH1 HAND2 ZNF98 ZBTB17 E2F1 ZNF468 FOXR2 AR STAT6 ZNF692 FOXJ3 POU5F1 ZNF662 NFIB MECOM ZNF141 BMAL1 ZNF616 ARGFX HOXC10 CEBPE PATZ1 ZFX TBX10 HIF1A ZNF415 PBX4 NFAT5 HOXD12 DMRT2 ZFP28 POU4F2 ZNF524 ZNF708 SNAI1 ESRRA CREB5 ZNF682 STAT1 ELK3 FOSL2 ZIM3 HOXC12 TFE3 NR2E3 MLX SOX9 ZBED1 ZNF519 ARX TAL1 ZFP64 ZNF549 ZSCAN16 ZNF816 HSF1 ZNF480 ZBTB14 HOXA1 ZFP42

Column: pone.0294724.s001.xlsx-Supp_Table_21-Unnamed_1
Caption: in humans and 35 unique target TFs in mice (S1 and S2 Tables in **S1 Data**)  This is the supplemental table including S1–S25 Tables.(XLSX)  Click here for additional data file
Genes (338): TF ZBTB9 GTF2B FOXO4 ZNF445 KLF10 E4F1 FOXK2 STAT1 ZNF140 CDC5L FOXJ2 ZNF280A MYC SOX6 ZSCAN29 ZNF75A TCF7 ZNF707 RHOXF2B SMAD2 ESRRA ZNF408 PTTG1 ZMIZ1 RFX5 ZMYM3 ZNF589 XRCC5 CBX2 HMG20A E2F4 ZBED1 CREB1 ZNF354B HIVEP1 ZNF695 NFXL1 SREBF2 VEZF1 ZNF551 CUX1 SP1 ZNF395 ZKSCAN1 ZNF41 ZNF277 HNRNPK ZFP30 ZBTB11 ZNF253 BMI1 MNT ZNF84 CLOCK ZBTB34 NR2C1 SHOX2 CHD7 RLF ZNF3 E2F8 ZKSCAN8 PPARD HMBOX1 FOXK1 BCLAF1 DEAF1 ARID3A ZNF407 TEAD4 ADNP ARID4B ZNF397 ZNF780A ZNF764 CEBPZ FOS ZNF347 RREB1 ATF2 ARID1B ZFP1 ZNF134 ZBTB5 STAT2 ZSCAN32 TFCP2 ZNF740 CREB5 GATA2 CREB3 ETV1 MAX NFIX MEIS2 ZNF319 ZNF583 KLF6 CBX1 ZNF785 HMG20B ELF2 NEUROD1 HBP1 ZEB2 KLF1 KLF13 ZNF324 TFE3 ZNF778 BACH1 SMAD1 MAZ ELF1 REST ZNF512 ZNF77 KLF16 ZNF12 ZNF592 MLX E2F7 GABPB2 GMEB1 IRF1 NFYB CC2D1A CTCF SKIL FOXA1 ZNF23 NRF1 ZNF561 PRDM10 USF1 DLX4 ZNF121 YBX1 E2F1 TCF12 ZNF197 CEBPB ZNF318 RNF2 THAP7 NR3C1 IKZF1 ZNF174 EP300 ZNF699 ZZZ3 ZBTB8A SMAD4 CREM TRIM28 ZNF384 OTX1 ZC3H8 IFI16 ELF4 CREB3L1 ZNF148 ZNF398 SIX5 HINFP ZNF644 POU5F1 ZNF7 SREBF1 STAT5A MXD1 THAP1 NR2F1 ZNF436 ARID3B ZFP91 ZNF83 ZNF354C ZNF146 MAFF JUND ZNF239 ZNF766 ZNF668 ATF3 NFIC STAT5B TCF3 TCF7L2 E2F5 AFF1 MYBL2 ELK1 TSHZ1 NR0B1 ZNF274 ZNF449 MBD1 YY1 ZNF639 ARNT ETS2 NFATC3 RCOR1 ATF6 HES1 ZNF76 ZBTB49 ZNF316 PHTF2 GABPB1 RELA SNAPC5 EGR1 RBPJ FOXA3 ATF1 ZNF696 SMAD3 ZNF586 NR4A1 ETS1 MTF1 NFYA ZNF224 MYNN ZNF311 NR1H2 NR2F6 GTF3C2 GATAD2B CHCHD3 ZNF507 BHLHE40 E2F6 THRB ZNF511 GATA1 ZNF57 MGA MAFK CGGBP1 NFE2 TCF15 CBFB SMAD5 BCL6 ZNF717 TEAD2 ZNF184 ZBTB17 TSC22D4 TBPL1 DMBX1 TCFL5 MITF ZNF700 ID3 TEAD1 ZBTB33 USF2 ZBTB2 TBP E2F3 ZBTB40 TRIM24 NKRF PBX2 MXI1 IRF9 ELK3 MAFG THAP12 ZNF133 MLLT1 TRIM25 JUN ZBTB12 CTCFL ARHGAP35 FOXJ3 DDIT3 ZNF143 MECOM ZNF212 ZNF584 SRF GABPA ZNF257 RUNX1 THRA ZNF165 ZNF215 CEBPG SP2 RFX1 ZNF280B NR2C2 SFPQ PKNOX1 ZNF24 TBX18 ZNF79 ESRRB FOSL1 ZNF655 ILK CHAMP1 HEY1 RFX7 DACH1 LEF1 ZNF263 MEF2A ETV5 ZNF175 IRF2 ZKSCAN3 ETV6 ZBTB26 BRF2 PATZ1 ZNF282 ZNF281 ATF4 MEF2D UBTF OBI1 PHB2 NR2F2 HOMEZ ZHX1 TFAM GTF2I ZNF444 ZNF518B TFDP1

Column: pone.0294724.s001.xlsx-Supp_Table_22-Unnamed_1
Caption: in humans and 35 unique target TFs in mice (S1 and S2 Tables in **S1 Data**)  This is the supplemental table including S1–S25 Tables.(XLSX)  Click here for additional data file
Genes (337): CGGBP1 ZNF740 TCF7L2 E2F6 ESRRA MYBL2 GATA1 ELK1 ZFP30 ZEB2 SREBF1 MXD1 CLOCK USF1 ZNF395 TCF7 MECOM ZNF700 BCLAF1 ZNF134 NFYA CBX1 RREB1 ZNF257 ELF1 KLF6 ARID3A YY1 CC2D1A HMG20A ZNF121 ZNF444 ZNF84 ZNF639 SMAD3 ZNF511 ZNF445 TSC22D4 PTTG1 TCF3 ZKSCAN3 ZBTB12 E2F8 CHCHD3 ZNF316 ZNF449 ZNF165 ZNF224 ARID3B ZNF319 ZNF707 NR2F2 PRDM10 RELA ZBTB5 ZBTB17 ZNF436 ZNF146 AFF1 ZNF3 FOXA1 ZNF133 NR1H2 PATZ1 ATF4 HIVEP1 ATF3 POU5F1 E4F1 RFX1 IKZF1 ZNF23 ZNF699 ZNF280A ZNF148 ZNF589 ZNF24 ZNF75A THRA KLF13 ZNF397 ZNF175 ZNF280B BCL6 ARID4B ZBED1 FOXJ2 ZSCAN29 SKIL DMBX1 GATAD2B JUND ZNF311 IRF9 ZBTB8A SP2 ZFP91 TBPL1 CHAMP1 ATF1 ELK3 USF2 TBX18 ZNF215 NFE2 E2F4 ZBTB40 ZMIZ1 ZNF12 DEAF1 SRF NFYB ZKSCAN8 ZNF561 ZNF785 DLX4 MAX EGR1 NR2C2 MAFG TEAD1 ZNF140 GABPB2 ATF2 ZBTB11 ZNF282 SMAD4 MLX ZNF253 CREM TRIM24 NR3C1 ZNF778 SNAPC5 BACH1 ZKSCAN1 ZNF584 HOMEZ ZNF512 FOXJ3 SMAD1 ZNF76 SREBF2 ZNF324 ARHGAP35 TFAM NFXL1 NFATC3 SOX6 RFX7 CEBPZ ZNF668 TRIM28 ZNF766 MBD1 SMAD5 NR2C1 CBFB TF ZNF518B ZNF347 ZNF174 LEF1 HES1 ZNF274 TSHZ1 FOXK2 ZNF77 ZNF408 MEIS2 PPARD GTF2I ILK RFX5 ELF2 FOXA3 ZNF79 CHD7 HBP1 GABPB1 PHB2 MYC PBX2 ZHX1 ETS1 THRB MTF1 ZC3H8 CTCF MNT IFI16 JUN ZNF184 CREB1 TCF12 ETV6 GATA2 CEBPB SFPQ ZNF655 NFIX NR2F6 ZNF57 ZNF263 STAT1 TRIM25 CUX1 ZNF7 E2F5 NR4A1 ZNF239 ZNF83 ZNF41 SHOX2 MYNN ZNF407 CDC5L ZNF354C TEAD2 SP1 UBTF KLF10 CTCFL EP300 ZSCAN32 TFE3 OTX1 ZFP1 ZNF384 THAP7 RNF2 MGA ZNF551 ZBTB49 E2F3 FOSL1 ARNT FOXK1 THAP12 HNRNPK ARID1B PKNOX1 E2F1 TCFL5 TEAD4 DDIT3 ZNF212 ZNF586 ZNF143 CREB3L1 THAP1 MLLT1 ZNF695 ESRRB NRF1 ADNP IRF2 TFCP2 ZNF281 ZNF644 E2F7 CBX2 ZNF318 ZBTB2 STAT5A OBI1 ZNF764 NR2F1 CREB5 NR0B1 KLF16 TBP HEY1 NKRF ZNF354B NEUROD1 MAZ TCF15 ZNF507 HMBOX1 ZBTB9 XRCC5 FOS ZNF696 MAFF ETV5 VEZF1 FOXO4 KLF1 GTF3C2 CEBPG PHTF2 ETV1 ZNF277 IRF1 YBX1 ZNF583 HINFP ZNF780A STAT2 RCOR1 MITF ZNF592 ZNF717 ETS2 BMI1 STAT5B ZMYM3 BHLHE40 TFDP1 RLF RBPJ DACH1 ELF4 MEF2A ZZZ3 ZNF197 MEF2D REST MXI1 ATF6 BRF2 CREB3 GMEB1 GABPA GTF2B ZBTB33 RUNX1 ZBTB34 NFIC SIX5 ZBTB26 RHOXF2B MAFK HMG20B ID3 ZNF398

Column: pone.0294724.s001.xlsx-Supp_Table_23-Unnamed_1
Caption: in humans and 35 unique target TFs in mice (S1 and S2 Tables in **S1 Data**)  This is the supplemental table including S1–S25 Tables.(XLSX)  Click here for additional data file
Genes (337): JUND ZNF449 UBTF ZNF24 HES1 YY1 ID3 RHOXF2B ZNF319 MLX ZNF778 ZNF445 ZNF143 CHAMP1 NR3C1 ELF4 YBX1 MTF1 ATF6 USF2 ZBTB5 TFE3 ZC3H8 PRDM10 TEAD4 CREB3 DEAF1 ZNF263 MAFK ZNF408 NFYA ZHX1 PATZ1 ESRRA THAP1 HINFP MAFG TBP GABPB1 ARID3B ATF4 ZNF397 CTCF ZNF398 ZNF717 ZZZ3 NFE2 EGR1 TSC22D4 ELK3 CHCHD3 FOXA1 CEBPZ ZNF785 ZNF444 ZNF76 SMAD3 SREBF2 IKZF1 GATAD2B ZNF148 ILK ZBED1 CC2D1A ZNF644 RFX5 RREB1 ZNF280B ZNF75A ZNF384 HIVEP1 ZNF740 ZNF586 RUNX1 STAT2 ARID4B SFPQ GABPB2 ZNF197 MYBL2 DDIT3 EP300 KLF10 SREBF1 E2F3 ZNF134 ZNF316 ARNT MEF2A BHLHE40 ZNF512 NR2F6 ZNF133 ZFP91 MXD1 FOSL1 CHD7 ATF3 NR4A1 ZNF639 TF ZNF146 ZNF589 PBX2 ATF1 ZNF354C HBP1 ZBTB11 ETS2 PPARD NR2C2 RELA ZNF175 ADNP ZBTB17 FOXA3 TFAM PTTG1 ZNF668 CUX1 ZNF41 TSHZ1 ELF1 TCF7L2 ZNF83 KLF13 IFI16 ZNF766 TFCP2 CREM HNRNPK SOX6 ZNF407 SP1 ZNF121 ZNF318 ETV5 SP2 REST ZNF700 ZNF224 RFX7 GABPA E2F1 TBPL1 E2F8 CREB5 ZBTB49 GTF2B HEY1 ZKSCAN3 THRA THRB NR2F2 ARID1B TCF7 BCLAF1 MEIS2 BACH1 ZBTB40 ZBTB12 GATA2 ZSCAN32 ZNF395 PHTF2 ZFP1 SKIL IRF1 BMI1 RCOR1 BRF2 ZMIZ1 ZNF592 GMEB1 MECOM TRIM28 ZNF282 DLX4 ZNF507 POU5F1 ZNF212 ZNF12 SMAD5 STAT5B NFXL1 MEF2D ZNF518B MAFF MNT E2F5 NRF1 E4F1 ZNF551 MYNN ELF2 PKNOX1 ZNF57 ZNF77 NFATC3 NR1H2 ZNF3 ZNF561 CREB1 GTF2I ETS1 ZNF7 PHB2 E2F4 STAT5A MBD1 ARHGAP35 DMBX1 VEZF1 GTF3C2 FOXO4 ZNF239 TCF3 ZNF174 MLLT1 MXI1 TEAD2 RLF ZBTB2 ZNF511 RFX1 STAT1 SIX5 ZNF281 ZEB2 SMAD1 ZNF79 MYC ZNF764 ZBTB26 SHOX2 ZNF165 NFIC CEBPB FOS ZBTB34 NR2C1 OBI1 ZKSCAN8 ZNF354B ZNF84 HOMEZ TCFL5 SMAD4 MAZ NR2F1 ZNF707 HMBOX1 NFIX THAP7 SMAD2 NR0B1 RNF2 USF1 ESRRB MAX CLOCK CEBPG MGA ZSCAN29 XRCC5 AFF1 NKRF SNAPC5 KLF16 HMG20A ZNF253 ZFP30 MITF RBPJ ZMYM3 ARID3A ZNF324 ZNF699 FOXK2 ZNF184 ZNF215 FOXJ2 TEAD1 ZNF257 CGGBP1 KLF1 ZNF347 CBX1 ZBTB9 E2F7 ZBTB8A TCF15 ZNF436 TCF12 ZNF280A CBX2 ZNF311 IRF9 DACH1 ZNF655 CREB3L1 TRIM25 ZNF277 ZNF23 ZNF140 LEF1 ZNF584 TFDP1 NEUROD1 JUN BCL6 ETV6 ETV1 CBFB HMG20B OTX1 ZNF583 SRF KLF6 ZKSCAN1 TBX18 E2F6 THAP12 FOXK1 ZBTB33 TRIM24 ZNF695 ATF2 ZNF696 GATA1 CDC5L IRF2 ELK1 ZNF274 CTCFL ZNF780A FOXJ3

Column: pone.0294724.s001.xlsx-Supp_Table_24-Unnamed_1
Caption: in humans and 35 unique target TFs in mice (S1 and S2 Tables in **S1 Data**)  This is the supplemental table including S1–S25 Tables.(XLSX)  Click here for additional data file
Genes (337): RCOR1 TRIM24 ZNF239 TCF7L2 DACH1 ARID3B MYNN RLF MEF2D CC2D1A TCF3 CEBPB TSHZ1 ZNF121 BMI1 ZNF224 USF2 PHB2 PPARD ESRRA ZNF407 ID3 NFIC ZNF257 HMG20B GATA1 ZNF41 VEZF1 MAFF IKZF1 ZNF281 E2F7 ZNF165 ZNF347 ZNF197 ZNF133 ZKSCAN8 MXI1 DEAF1 ZBED1 ZSCAN29 GATA2 SMAD5 ZNF699 CHAMP1 ZNF740 SIX5 CUX1 RFX7 MYC E2F6 ZBTB49 TBPL1 MITF GTF2I MGA NRF1 ARNT NFYB ZNF324 TFCP2 ZNF263 HBP1 THRB CBX2 ZNF76 POU5F1 TEAD4 THAP1 ZNF134 SKIL NR0B1 ZNF7 ZBTB8A ZNF512 NKRF MTF1 CGGBP1 ZNF644 RFX5 LEF1 SP2 FOXO4 NEUROD1 ATF4 NR2C1 ZNF778 ELF4 ZNF561 RFX1 TEAD2 USF1 ARID3A HES1 ZNF140 TCF7 KLF10 BRF2 ZNF695 ATF3 ZNF592 PHTF2 NFIX NR1H2 CREM ZNF696 ZNF445 ZNF3 DMBX1 IRF1 ZNF398 NR2F1 IFI16 SMAD3 TRIM25 ZNF354B NR2C2 GABPA MECOM ZNF408 ZNF148 ZNF764 NR4A1 ETS2 ZKSCAN1 HMBOX1 ZFP30 GTF2B ZNF318 IRF2 TFAM ZNF395 BACH1 ZNF143 FOS HIVEP1 ZBTB11 PKNOX1 TFE3 CLOCK NFYA ESRRB GABPB2 CTCFL E2F8 MLX ZNF766 ZNF215 EGR1 ZNF280A BCLAF1 MXD1 ZNF518B MEF2A TRIM28 NR2F6 JUN E2F1 E2F5 NR2F2 TCF15 THRA ZNF444 MAFG RREB1 ZNF639 ZNF83 ZNF316 E4F1 HMG20A ZNF586 PRDM10 RUNX1 ETV5 ETV1 RHOXF2B PTTG1 ZNF311 SFPQ STAT1 ZNF84 ETV6 YY1 REST NFXL1 ZNF175 ZNF700 ELF2 ZBTB9 CTCF ZNF79 NR3C1 DDIT3 ZNF75A ATF1 ZNF274 ZNF23 FOXA1 ZNF253 ELF1 ZNF436 OTX1 ZNF507 NFE2 GATAD2B E2F4 MBD1 ZSCAN32 ZNF280B RBPJ TCFL5 HINFP E2F3 FOXA3 TBP KLF13 SMAD4 GMEB1 HNRNPK ZNF212 ZBTB5 ELK3 FOXK2 ZNF785 ZNF668 HEY1 ZNF57 ILK RNF2 CREB3 NFATC3 ZC3H8 BCL6 SNAPC5 CHCHD3 ZFP91 ZBTB26 ZNF384 FOSL1 MYBL2 SMAD2 TBX18 GTF3C2 SP1 THAP7 CREB5 ZBTB2 CREB3L1 GABPB1 SRF THAP12 YBX1 MEIS2 XRCC5 ARID4B ZHX1 SREBF2 KLF1 ZNF780A ZNF24 ZFP1 ZNF319 STAT5A MAZ SOX6 MNT IRF9 ZZZ3 ZNF146 PBX2 ZNF717 FOXJ2 ARHGAP35 CREB1 EP300 ZNF277 ZNF551 ZNF174 MAX ZMYM3 ZMIZ1 OBI1 ELK1 STAT2 STAT5B SREBF1 FOXK1 ZNF583 ADNP ZBTB34 CHD7 CDC5L ZNF184 AFF1 ZBTB17 ATF2 HOMEZ ZEB2 ZNF397 ZBTB33 SHOX2 SMAD1 FOXJ3 ZNF12 RELA ARID1B ZNF354C ZBTB40 ZNF707 ZBTB12 ZKSCAN3 ZNF77 MAFK ZNF449 ZNF584 CEBPZ TFDP1 KLF6 TSC22D4 TCF12 PATZ1 UBTF KLF16 ZNF282 CEBPG ETS1 ATF6 CBFB ZNF655 ZNF589 CBX1 BHLHE40 DLX4 JUND TEAD1 MLLT1 ZNF511

Column: pone.0294724.s001.xlsx-Supp_Table_25-Supplemental_Table_25_EnsembleTFpredictor_ranking_of_the_predicted_TFs_for_the_IRF1_ChIP-seq_data_ENCFF020ODE
Caption: in humans and 35 unique target TFs in mice (S1 and S2 Tables in **S1 Data**)  This is the supplemental table including S1–S25 Tables.(XLSX)  Click here for additional data file
Genes (493): ZNF454 NKX2-1 ETV1 ETS2 MITF ZNF768 POU3F3 GCM2 ZNF18 ZNF501 BMAL1 STAT2 KLF17 MTF2 NFE2L2 THAP1 ASCL1 GABPA MYBL1 ELF2 ZNF322 NR1H2 ZNF202 ELK1 RELA TCFL5 NFIB ZNF44 PRDM16 KLF7 RELB ZNF616 E2F7 ZNF875 PKNOX1 ZNF430 ZNF197 RARA REL STAT4 NFATC1 MEIS1 NRL HNF4A MXI1 KLF11 SP2 SP140 ZNF467 NFYC ZNF671 RFX1 ZNF780A ZNF189 KLF10 ZNF584 FOXD3 MEF2A FEV ZNF7 HOXD13 ZEB1 NFIA ZNF200 PBX1 FOXK2 JUNB TGIF1 RFX2 MAX ZSCAN22 ZNF484 ZNF605 KLF8 CUX1 ZSCAN30 IRF4 CBFB MEF2D TEAD4 MYCN HES5 ZFP42 ZFP3 BATF3 ZNF263 IKZF3 ZNF528 ATF7 GATA4 STAT6 IRF6 NFAT5 CIC ZFP57 BCL11B ZNF557 ZIC4 ZBTB7C PITX1 SP4 ZNF354C ESR2 FOXP1 BACH1 PAX5 ZNF415 FOXA2 TAL1 SIX4 E2F6 TEAD2 ATF4 CTCF ZNF132 KLF6 ZKSCAN5 KLF15 IKZF1 ZNF784 ESRRG HES7 EPAS1 NFKB1 OSR2 SOX3 HIF1A TP73 GRHL2 MESP1 HOXD10 ZNF180 NKX2-2 TFAP2C ZNF610 ASCL2 NR1D1 TEAD3 TP53 MYRF MAFA RUNX2 MBNL2 TCF7L2 ZNF100 REST RUNX1 TCF4 SIX2 WT1 ZNF765 E2F1 SMAD3 SIX1 SRF NFYB POU3F1 ZNF169 GLIS2 DPF1 NR2F1 GATA1 NR4A1 SOX9 HOXA10 GCM1 BHLHA15 E2F2 HOXA9 PRDM5 GLI3 THRA RFX3 NFKB2 ZBTB7B KLF3 ZNF527 NEUROD1 ZNF16 ZNF19 ETV5 SP5 MAF DDIT3 ZNF281 ZNF681 JUN ETV4 TBX3 TBXT FOXJ2 ESRRA ZBTB14 STAT1 ZNF662 ZNF783 ZBTB6 NR2C2 KLF5 GLIS3 MBD2 ATF1 TBX21 FOXO3 HES2 BCL11A ZNF675 TFEC ELK4 GMEB1 GATA3 THAP12 GLI1 ZNF136 ZBTB17 IRF1 NKX3-1 HOXA1 HEY1 E2F4 ZNF460 MEF2B CLOCK ZNF563 KMT2A ZSCAN29 GATA6 ARNT ELF1 ELF4 DMRT1 ZBTB12 PGR HEY2 MAFF ELF5 TWIST2 ZNF250 STAT3 NFYA USF2 MYC ZBTB33 RORB CREB3L4 HSF1 BCL6 RARG DNMT1 NHLH1 PLAGL1 NR5A2 ZNF594 KLF13 ZNF548 ESR1 ZNF554 FLI1 PPARG NRF1 ZFP64 KLF2 PAX6 SREBF1 ATF3 ZNF891 TAF1 TCF12 ZNF333 TWIST1 ZNF267 AHR ELK3 TBP ZNF571 FOXN2 OVOL2 NR2C1 ZNF621 IRF2 EHF ZNF17 ERF OLIG2 FOXM1 FOXL2 YBX3 EOMES POU1F1 CREB3 BHLHE40 STAT5A ZNF611 ZNF143 RFX6 KLF12 MEF2C ATF2 THRB IRF8 POU2F3 TFE3 ZNF682 SNAI2 MAFB ZNF684 KLF9 ZIC3 FOSL2 JUND ZNF449 MZF1 ZSCAN10 NKX2-5 POU3F2 MYB KLF14 PROX1 ZNF264 RFX7 YY1 PLAGL2 ZNF2 MYOD1 ZNF596 CDC5L BHLHE41 ZBTB48 ZNF786 IRF3 USF1 NKX3-2 SOX10 SREBF2 FOXA3 NR5A1 PHF1 NR2F2 HAND2 SPZ1 DMRTB1 SP110 TGIF2 ESRRB ETV2 TFEB GLI2 SOX4 FOXO1 MYNN JDP2 ETS1 RBAK XPA NEUROD2 MAZ NEUROG2 ZNF534 XBP1 TET1 CTCFL ZNF416 ZNF24 NR2E1 SOHLH2 ZNF317 CREM ZFX VEZF1 SOX17 TFDP1 SOX2 GATA2 MNT ZNF860 SPIC RXRA ZNF341 RFX5 BATF AR ATOH1 PBX3 SP8 SPI1 ZNF283 FOSB EGR1 NFE2L1 ZNF93 PTF1A ZNF441 KLF16 FOXK1 SPIB RBPJ TBX5 ZNF711 SP3 CREB1 POU2F2 ZNF257 RORA GMEB2 ZBTB42 ZNF37A GFI1B ZNF343 SMAD4 ZBTB1 HNF4G IRF7 ZBTB18 MECP2 HOXD12 NR2F6 ZNF304 MAFK HNF1A MYOG ZNF222 ZNF296 ZNF774 ZIC1 ZNF282 NPAS2 FOXN4 ZIC2 FOS SIX5 EBF1 SP1 THAP11 MYF5 E2F3 SOX15 PPARA ZNF701 ZBTB7A GATA5 DUX4 HNF1B HES1 ETV3 EGR3 TCF7L1 PAX8 SMAD5 EGR2 POU5F1 TCF7 ZIC5 TFAP2B FOSL1 ETV6 TFAP2E SPDEF ZNF543 CREB5 PRDM9 SALL4 ELF3 TBX20 ZNF674 TFAP2A PRDM1 TCF21 ZNF730 ZNF692 BACH2 HOXA13 HINFP ZNF519 FOXF1 PATZ1 SP9 ZNF740 NFE2 KLF1 SNAI1 TFAP4 ZNF480 MYF6 KLF4 TCF3 LEF1 PRDM11 FOXA1 VDR ERG TEAD1 ZNF880 ZNF75A
